Paper: PMC11697189
Gene lists read by software from the paper's tables and supplementary files (Rummagene). Names were converted to human gene symbols, whatever the organism studied; row order is not kept.

Column: 41598_2024_84834_MOESM1_ESM.pdf-0-Unnamed_0
Genes (7): CD244, CD276, CD80, CTLA4, LAG3, TNFRSF4, TNFSF18

Column: 41598_2024_84834_MOESM1_ESM.pdf-0-Unnamed_1
Genes (7): CD160, CD27, CD44, CD70, NRP1, TNFSF14, TNFSF15

Column: 41598_2024_84834_MOESM1_ESM.pdf-0-Unnamed_2
Genes (7): CD200R1, CD40LG, ICOSLG, KIR3DL1, LGALS9, PDCD1LG2, TNFRSF8

Column: 41598_2024_84834_MOESM1_ESM.pdf-0-Genes
Genes (7): CD28, HAVCR2, ICOS, LAIR1, TNFRSF9, TNFSF9, VSIR

Column: 41598_2024_84834_MOESM1_ESM.pdf-0-Unnamed_3
Genes (7): BTLA, CD274, CD86, TIGIT, TMIGD2, TNFRSF18, TNFSF4

Column: 41598_2024_84834_MOESM1_ESM.pdf-0-Unnamed_4
Genes (6): ADORA2A, CD200, CD40, CD48, HHLA2, VTCN1

Column: 41598_2024_84834_MOESM1_ESM.pdf-0-Unnamed_5
Genes (6): BTNL2, IDO1, IDO2, PDCD1, TNFRSF14, TNFRSF25
